Paper: PMC5690679
Source: Rummagene, which extracts columns of genes from supplementary tables. Genes are given as human symbols even where the study used another organism, and not in the table's order.

Column: pone.0188082.s006.xlsx-Sheet1-Commonly_Up-Regulated
Caption: and GT1-7 cells, strongly supporting a role for these genes in OX1 signal transduction (**S4 Table**)  OX1-regulated genes.A list of genes that were differentially regulated by OX1 signaling in both HEK293 and GT1-7 cells. The HEK293 Fold Up and Fold Down columns are from the Sikder, et. al paper while the remaining data are from this study.(XLSX)  Click here for additional data file
Genes (29): ID3, GJA3, FOS, PAPPA, ARC, RTN4, IER5L, RUNX1, NOG, JUNB, EGR1, CXXC5, IRF5, ID1, RUNX1T1, DCLK1, GADD45B, RARA, TNC, FOSL2, SPP1, HBEGF, EGR3, SKIL, MAFF, HMGA2, LRRC8C, F3, CSMD2

Column: pone.0188082.s007.xlsx-Sheet1-TF_NAME
Caption: identify this putative factor(s), the PSCAN analysis was repeated with this set of genes (**S5 Table**)  Partial PSCAN results for the putative Sgk1-regulated genes.A PSCAN promoter analysis was performed using the eleven genes whose orexin-dependent induction was reduced by pre-incubation with the Sgk1 inhibitor.(XLSX)  Click here for additional data file
Genes (29): SP1, EGR2, ZIC1, NFIC, PLAG1, YY2, HES7, TFAP2B, ZIC3, TFAP2C, SPDEF, MZF1, KLF16, E2F4, SP2, HIC2, E2F6, EGR4, PPARG, ZIC4, TFAP2A, KLF5, GLI2, NFKB1, EGR1, E2F1, EGR3, ZNF740, E2F3
